Paper: PMC5341895
Source: Rummagene, which extracts columns of genes from supplementary tables. Genes are given as human symbols even where the study used another organism, and not in the table's order.

Column: oncotarget-07-67532.nxml--PRMTs
Caption: of them, and although they have been reported in different types of cancers (Table **3**)  PRMTs dysregulation in human cancerPRMT1-v1PRMT1-v2PRMT2PRMT3Carm1 (PRMT4)PRMT5PRMT6PRMT7PRMT8PRMT9 (FBXO11)
Genes (6): PRMT2, PRMT3, PRMT5, PRMT6, PRMT7, PRMT8
